Source: Rummagene, which extracts columns of genes from supplementary tables. Genes are given as human symbols even where the study used another organism, and not in the table's order.

Genes (18): ACAN ADAMTS5 ADIPOQ APLN CCL20 CCL3 CCL3L1 COL1A1 COL2A1 CXCL1 CXCL3 CXCL6 IL6 LEP MMP13 MMP3 MMP9 RETN
Column: NIHMS425600-supplement-2.docx-0-Gene; nihms425600.nxml--Gene; NIHMS425600-supplement-1.docx-0-Gene
Caption: a majority of the selected genes were also negatively correlated with BMI (Figure 3, **Supplementary Table 2**)

Paper: PMC3751987
